Paper: PMC12878410
Source: Rummagene, which extracts columns of genes from supplementary tables. Genes are given as human symbols even where the study used another organism, and not in the table's order.

Column: ao5c10344_si_001.pdf-1-C1
Genes (9): C2, C7, C12orf57, C4A, C6, C9, C3, C5, SUPT20H
